Gene lists read by software from the paper's tables and supplementary files (Rummagene). Names were converted to human gene symbols, whatever the organism studied; row order is not kept.

Genes (13): BDNF, CD96, COL1A1, COL3A1, FBLN1, GAP43, GDNF, LAMB2, MPZ, NGF, PMP22, PTN, VEGFA
Column: NRR-16-1613.nxml--Gene_ID
Caption: **Table 2**  Summary of interaction-induced relative changes in gene expression of human mesenchymal stem cells on the short and long termAvance®NGFGDNFPTNGAP43BDNFPMP22MPZVEGFAPECAM/CD31COL1A1COL3A1FBLN1LAMB2CD96

Paper: PMC8323683
